Paper: PMC9822106 (part 85 of 178)
Source: Rummagene, which extracts columns of genes from supplementary tables. Genes are given as human symbols even where the study used another organism, and not in the table's order.

Column: pcbi.1010761.s009.xlsx-Epi_GEMs-V2179
Genes (45): MKNK1, RAP2C, TRPV2, ATP1B1, IRF7, DENND4C, HYPK, TMPRSS11E, SLC30A1, GMPR, DYRK1A, PLEKHA2, NUP214, XPNPEP3, AGPAT3, SPTY2D1, CAMK2G, USP36, HOXD9, WDR44, DAPP1, PRRT3, NBL1, PRIMPOL, S100A9, NEK8, PRDM8, ETS2, SBK1, ARID1A, CEP57, APOL2, CCDC82, SNX18, TTC32, AGAP2, H2AX, TMEM135, PIGA, JAM2, COL9A3, ZNF136, MSLN, CCPG1, SERPINB2

Column: pcbi.1010761.s009.xlsx-Epi_GEMs-V2180
Genes (47): CKAP4, OAS1, KAT6A, ZNF597, TLNRD1, SEC23A, FBLN2, CAMTA2, VHL, SLC43A2, INPP4A, ENHO, NACA2, MORN3, CRTC3, TIGD7, SLC25A44, HYCC1, MTMR4, BRD3, KDM1B, SWT1, RGS3, ELP2, MAST4, SOAT1, PPM1D, C10orf95, PABPC3, ATG7, SMURF2, HIP1, HMOX1, FBXL3, TIE1, SNX9, TRIM39, SCT, STX16, THY1, PNPLA6, A2M, PTER, PIP5K1B, HOMER1, REL, NCDN

Column: pcbi.1010761.s009.xlsx-Epi_GEMs-V2181
Genes (44): DENND5A, IST1, S100A12, CAPS, TRAFD1, PM20D2, ZNF385D, MKLN1, SAMD8, MT1X, KCTD13, TSC1, PGF, PODXL, UFL1, RB1, COL10A1, ZNF224, GNA13, POSTN, SMIM43, SYNE3, C1orf162, PID1, FRAT2, XPC, NQO1, OGT, ARID3A, ZNF830, TNFRSF21, NXF1, S100A2, TDRD7, TOGARAM1, GPX2, RBP5, ZNF280C, PHLPP2, DHX8, ELN, TMEM161B, PRIMPOL, HES1

Column: pcbi.1010761.s009.xlsx-Epi_GEMs-V2182
Genes (39): CDK5R1, BMI1, HENMT1, NID1, SETD4, ANGPTL2, RBM33, PIK3CB, CLDN1, CRTC2, PIGM, PHTF1, RBM48, H2AX, POLR3E, PI4KA, DAGLB, NCF1, CCDC174, HP, CACUL1, CNEP1R1, RNF144B, ZNF317, PPP1R15B, PRPF3, CD59, GRAP, RUNDC1, SHC1, EIF2AK3, KIF21A, RNF19B, ACAT1, RBMXL1, RRM2B, ZNF552, TSPAN7, FRAT2

Column: pcbi.1010761.s009.xlsx-Epi_GEMs-V2183
Genes (45): FCER1A, SAMD4B, CYBB, OLR1, INTS15, RNF111, SLC10A7, ZNF830, CCDC126, ZNF394, ZNF75A, B3GAT2, AREL1, USP53, QSOX1, TBC1D10B, CLDN4, MFSD8, TSC22D1, CWC25, PMS1, MPZL2, BRCC3, MT1X, GFOD1, MED1, ZNF646, LATS1, PTPN9, ARHGEF11, ARHGEF26, KRTDAP, NAMPT, NFATC1, HUS1B, TRIM21, PABPC1L, MOB1B, TRIM23, ATP8B2, RPAP2, GIPR, ACOT4, ATXN2, SCPEP1

Column: pcbi.1010761.s009.xlsx-Epi_GEMs-V2184
Genes (47): CCDC14, TUBGCP6, RCOR1, VPS13B, ZMAT3, KLHDC1, MEF2D, HUWE1, PATZ1, LST1, CAMKK2, RASSF6, PIBF1, CAPN10, RUBCN, CD247, AP3M1, XYLT1, SRGAP2B, SH2D3A, PLA2G2A, DCP1B, MKLN1, PRKD3, HNRNPLL, PBXIP1, RFX3, PATL1, PLEKHA2, BDKRB2, GSR, TATDN2, NUP107, SLC4A7, RADX, ZNF383, NOCT, RAB5B, FES, ABHD10, ARL14EP, CYB561D2, TLR4, SCAMP1, GAB2, SLAIN1, DRC8

Column: pcbi.1010761.s009.xlsx-Epi_GEMs-V2185
Genes (44): BCAT1, PIK3CB, IGFBP4, SNX10, MAPK11, PROSER1, ZNF320, LTB4R, ZNF510, DPP4, EML4, PHKA2, CALHM2, HOXB4, SLC25A36, GSDMB, GLYR1, ARIH1, VHL, PRSS27, PXK, CFAP410, SOX2, C1orf54, PDZD8, IER2, ARIH2, HUS1, ADAMTS9, LRRC28, ZNF780A, ZNF784, EPHA1, PAQR3, OVOL1, ARL17A, SHPRH, PPTC7, BTLA, CRKL, KCTD20, RRM2B, CRY1, NIBAN2

Column: pcbi.1010761.s009.xlsx-Epi_GEMs-V2186
Genes (44): ABHD14A, IFRD1, TRIM46, SENP3, PCIF1, KIAA0825, ATP1B3, POLR3E, CAMK2D, RCOR1, B4GALT5, TLR4, C19orf33, TKTL1, TUT1, HNRNPUL2, DBT, PPFIBP1, ZNF354B, MTG1, SLC8B1, CKAP4, DUSP18, PDS5B, TM4SF1, H2AC25, FLVCR2, PPP2R2B, DENND1A, ACLY, ZNF37A, MICA, CNBD2, SETDB1, HEATR1, NACC2, PDE4DIP, L3MBTL4, DENND4A, PCLAF, PGM2L1, SPHK2, NDST2, ATXN7L2

Column: pcbi.1010761.s009.xlsx-Epi_GEMs-V2187
Genes (41): AOPEP, HEG1, FES, ADGRE1, TSPAN1, MTFP1, RMDN2, PIK3C3, POLR3A, HDAC4, KANSL3, SDC4, QTGAL, TNIP3, BTN3A3, TACSTD2, FAM76A, PARP10, ZNF281, ZNF432, F2RL3, NCF1, NISCH, GEMIN7, SLC17A5, DEPP1, SDR39U1, CRACR2A, ATP6V0A1, CNOT10, MICAL3, UBLCP1, ZDHHC6, LST1, SPRY1, PTCD3, USP19, TEPSIN, ARL8A, F8, CYP24A1

Column: pcbi.1010761.s009.xlsx-Epi_GEMs-V2188
Genes (43): TRIM23, SEMA6A, ZFP62, NACA2, NAB1, FAM167B, NADK, PSPC1, RBM41, KANSL3, IL12RB1, L3MBTL3, EEIG2, ULK1, CHKB, MTRFR, HOXD9, CGAS, FAAP100, DNAJC27, CUL4B, CLASP1, KDM5C, C1orf54, PTPN12, RNASEL, AKAP11, ZRANB1, COG5, ZNG1E, RNF220, RHOQ, NUDT17, KDM4C, ZNF600, CST7, PLAU, SLC2A6, THY1, CEBPB, CLK4, CTBP1, PNPLA2

Column: pcbi.1010761.s009.xlsx-Epi_GEMs-V2189
Genes (44): DNAJC5, CHIC1, FBXW7, DLG4, VMAC, USF3, CLEC11A, TECPR1, PRMT2IP, GATAD2B, FBXO11, MAML2, ZNF8, SUPT20H, ZBTB48, POLR2J2, NR2C2, CD74, STX17, TBX1, LRP2BP, MIDEAS, DENND2C, PHKB, UNK, SLC38A7, ZNFX1, ZNF597, HDC, AK9, TFR2, MICAL1, TCIM, RCN3, COL4A1, DUSP22, ZNF589, GAPT, PCDH9, PIGA, MTA2, TNIK, ASPM, LRRC17

Column: pcbi.1010761.s009.xlsx-Epi_GEMs-V2190
Genes (42): MCTP1, ZNF836, VPS18, ZSCAN5A, CAMTA2, NLRP1, PMEPA1, SLX1A, BST1, PPP3CB, TRAF6, FAM219B, PPTC7, PPWD1, TMPRSS11B, AMFR, KCTD20, KPNA6, DAPK1, CDK5R1, PABIR3, CEP350, SMOC2, MAVS, TAF6L, PLXND1, MRPS24, ZNF48, TSPAN13, TBC1D10B, CTC1, TBKBP1, RNF138, TSC22D1, XRN1, ZNF700, ARID1A, CCDC3, SULT1A3, VTI1A, SPI1, ZNF707

Column: pcbi.1010761.s009.xlsx-Epi_GEMs-V2191
Genes (46): ST6GALNAC6, KMT2C, DGKD, FHOD1, KLHL20, LRRC7, GATA3, KMT5C, PI3, FCRL6, SST, AFF1, SYCE1L, PEX26, LCAT, PIK3CD, ACCS, SNN, STXBP5, EPM2AIP1, SNX9, BRF1, LTA4H, ZNF692, TUBB2B, NDRG1, KICS2, RAB33B, ATP10D, IKZF5, MGP, ZNF222, IL7R, ARRDC2, ZFP90, LIPE, DSC2, FXYD3, PPM1A, ATP7A, TATDN2, PIGM, C2orf68, SBNO1, ABCB10, CNBD2

Column: pcbi.1010761.s009.xlsx-Epi_GEMs-V2192
Genes (48): ZBTB20, FHIP2B, ACP6, SECISBP2L, RHEX, ZNF684, TRAFD1, ST8SIA1, ANKRD49, JCHAIN, ATG2A, ADNP2, ZNF829, PIK3CB, NCF1, GTPBP1, PLXDC1, SCAI, ZG16B, BRSK1, ITGB8, HMOX1, RGS9, THUMPD1, B3GALT4, TNRC18, ECE1, SSX2IP, CGAS, LIPA, ADAT1, PRKCB, SUGCT, H1-0, CLDN4, PHKG2, ATP6V1E2, SFT2D2, FBXW7, ZNF528, TMCC1, H2BC15, H2BC21, SPMIP8, TGFBR3L, ZC3H6, SOS2, SULT1A1

Column: pcbi.1010761.s009.xlsx-Epi_GEMs-V2193
Genes (47): TOPORS, MLKL, ADARB1, CRLF3, ADM, ANO9, NCBP3, GSE1, ITCH, ZMYM3, FOXK1, USP11, SOX9, GPR137B, HSDL1, DCTN4, FBXO44, ESYT2, SGSH, MAPK11, MID1IP1, PRPF39, CFAP410, DGKD, TMEM167B, MTHFR, PANK2, TMEM86B, TMCC3, FAR1, ZNF517, ZC2HC1C, MKNK1, PRKAB2, MAN2B2, ECD, MTM1, MMP2, CLN8, TASOR, MADD, SCAMP4, ESAM, RETREG3, ZNF799, USP22, STX11

Column: pcbi.1010761.s009.xlsx-Epi_GEMs-V2194
Genes (45): USP10, PCNA, TLE3, CCDC180, ZNF875, EXOC3, ADGRE1, FUT8, PPP1R14B, EDRF1, KRT19, CENPM, SOX4, RFFL, MGRN1, TMEM106A, TDRD7, TET2, INO80B, CYSLTR1, FEM1C, ARK2N, SNX13, SOAT1, DCP1B, DENND5A, SHPRH, GALK2, GPM6B, INPP5K, PMP22, ZC2HC1C, MVD, SIN3A, STIM1, SLC11A1, MAML3, EPC2, KCNG1, RAB30, PIAS2, TYMS, CDK17, ZBTB48, MMGT1

Column: pcbi.1010761.s009.xlsx-Epi_GEMs-V2195
Genes (43): GIGYF1, OMA1, NTNG2, MYB, MAP4K2, ZNF263, TBC1D24, LUM, BTN3A1, SDR39U1, HOOK3, TUT7, SORBS2, GTF2B, TP53INP2, RALGAPB, SLC25A36, EMSY, AKR1B10, NAIF1, SORT1, E2F3, SERINC5, MNT, CEPT1, NOTCH2, CCDC144A, DCP1B, LPAR6, SMIM8, ZBTB25, ETV1, ARHGEF37, MTMR1, PIK3CA, YOD1, ZFC3H1, GAPDH, CCPG1, TSPOAP1, ZKSCAN2, FURIN, FCN1

Column: pcbi.1010761.s009.xlsx-Epi_GEMs-V2196
Genes (44): CHRNE, TGFA, LENG8, SPAST, DDHD1, MTF1, RREB1, LETMD1, CREB1, NAA40, NFATC2, STAU2, DIDO1, ATG16L1, ZBTB18, METTL18, USP19, NELL2, AKAP12, ACP6, ERCC6L2, IGFBP2, CCDC186, PRRC2A, GRK5, PYROXD1, KPNA5, ZNF331, ACKR1, KMO, NR2C2, PDE4D, NIN, IFITM1, FOXJ2, LYRM9, CSF1, MTFP1, ICA1, SNAPC1, IRAK4, ADM5, KIAA1328, PGGHG

Column: pcbi.1010761.s009.xlsx-Epi_GEMs-V2197
Genes (42): ZNF506, ECD, PPP1R12B, SST, CPLX1, RELL2, H3C10, IDNK, ZNF74, GMEB1, DEGS2, ARMC8, PLEKHO2, SWSAP1, EDN1, INSIG1, MCTP2, ZKSCAN8, TRAFD1, KBTBD3, RAB31, HIVEP2, C18orf32, MDK, BLVRB, MRPL53, CEBPA, SS18L1, ZNF689, INPP5F, SLC6A6, KPNA2, ABHD17A, H2AZ1, GSAP, UBR1, STX16, LHPP, FAM13A, GABBR1, CD40, NKD2

Column: pcbi.1010761.s009.xlsx-Epi_GEMs-V2198
Genes (44): TOP2B, SYTL3, LDLR, AKT2, PDE3B, CYB561D2, IRAG1, SAMTOR, AQR, UVSSA, ZNF251, CTBP2, PAN3, RBM48, UBXN2B, KRT78, CCDC146, RAB30, PRKCH, THRA, LIPT1, ALG11, LRP3, MSRB1, IL1B, TMEM131, NT5C3A, PLEK, USP4, ZNG1B, MAP3K8, A2ML1, KANSL1, ZBTB41, MMAA, SGSH, APOBEC3C, DENND4A, LRBA, NPHP3, CARS2, ETFDH, DOCK9, ZBTB43

Column: pcbi.1010761.s009.xlsx-Epi_GEMs-V2199
Genes (40): MGP, TAPBPL, MAP1A, S100A9, RECQL, RGS4, SHTN1, PIK3CB, KLHL25, GADD45G, SLA, CASD1, ERCC6, NUAK2, DCAF5, ZBTB35, KRI1, TBC1D2B, BBS2, BDKRB2, ARHGAP18, SESN2, ZNF91, SMPD1, E2F3, TSC22D1, FOXN2, IGHMBP2, NOD2, GSK3B, FCSK, ZDHHC7, ACTA2, KLHL27, RBL1, SLC30A4, PTPN9, RFX3, OSBPL10, BBIP1

Column: pcbi.1010761.s009.xlsx-Epi_GEMs-V2200
Genes (45): SLC26A2, SENP1, HYAL2, RIGI, SCO2, NRG1, RC3H2, DHX57, WDFY1, PRKCQ, MBOAT1, VPS39, TMEM158, CPNE7, PTP4A3, H1-2, TADA2B, P2RX7, LTN1, NR2C1, SPRR2A, KLHL12, SPINK6, PRPF3, EPG5, SLX4, FAAP100, POGK, ZFAND2A, CRTC1, LGALS3BP, ANAPC1, HPS4, SLC18B1, CENPW, TTBK2, RFX5, MPHOSPH9, SUPT3H, SYNE1, RPL3, MBD5, ZBED4, TENT4B, SF3A2

Column: pcbi.1010761.s009.xlsx-Epi_GEMs-V2201
Genes (42): PLXDC1, USP11, N4BP1, BAMBI, UBXN11, EPHB6, ARMC5, SRBD1, GPR65, CLCN5, BAG3, EFNA5, AGO4, USP18, KMT5C, FAM53C, ASB1, ATP13A3, RBM43, NINL, ZBTB24, NOL9, ERMP1, PABIR2, RNF144B, AREL1, GATAD2A, TLR2, GNA15, ITPKB, ERO1B, GEMIN7, HAUS2, DLG1, INTS4, CEP135, NPIPB5, MED17, AGTPBP1, GAPVD1, DENND1B, ATP6V0A2

Column: pcbi.1010761.s009.xlsx-Epi_GEMs-V2202
Genes (42): GPD2, GALNT6, C1QB, WIPF3, PLXDC1, KHDC4, ZZEF1, TNFRSF9, RAI14, CHERP, PLPP5, AGAP6, CLCN7, INPP4B, TRIB2, ASB7, DTX3L, MED1, USP6, CARS2, FOXK2, XPO4, CD300LF, RASA1, MFSD8, AGFG1, RPRD1A, ZNF615, CSTB, ZNG1B, ZNF516, NAB1, RABL2B, IDE, MCM3, TOP3A, NR1D2, ZNF786, IER5, TBC1D25, MSH3, RPS6KA5

Column: pcbi.1010761.s009.xlsx-Epi_GEMs-V2203
Genes (46): METTL3, FOXK2, GIGYF1, CALML3, GNPAT, SPTY2D1, TTC31, MSLN, SLC5A3, HMGCR, C5orf22, RALGAPA2, MEX3C, PRKX, TBC1D15, KBTBD8, MRC1, SSH1, TOP2B, BCAS1, TAF6L, RPAP2, ZNF564, INTS4, GPR15LG, ZNF282, UNKL, MIB1, FAM8A1, ECD, LSR, DHRS1, STAT5A, FRMD4A, KDM5C, STAM2, DENND6A, SULT1A1, PREX1, ADARB1, NTHL1, SPRTN, OXNAD1, SEL1L, ZNF646, CCAR2

Column: pcbi.1010761.s009.xlsx-Epi_GEMs-V2204
Genes (47): ACP3, PTPRN2, PHKB, FKBP4, TATDN2, CWF19L1, RAB37, CPEB4, DCUN1D1, KCNK12, L3MBTL3, ITCH, MYO5A, REC8, BPGM, NDST2, TTC9, TXNDC11, CREBZF, ZNF134, CWC22, KANSL1L, FAM219B, SLC38A7, POLG, PARD6A, ASTE1, RPS6KC1, TMEM107, CAV1, ZNF493, SMIM1, CEPT1, ARHGAP35, ZNF784, ERCC6, A2ML1, ZNF329, PDZD8, ZNF254, ACSL6, PPFIA1, TSPAN7, ZNF844, SYNE3, PHC3, RFX2

Column: pcbi.1010761.s009.xlsx-Epi_GEMs-V2205
Genes (43): MTREX, NECAP1, NAGA, ST3GAL6, TMEM107, NAP1L2, TOM1, RHPN1, DNAJB4, ATAD2, CPT1A, ZNF566, C2CD2L, MR1, CLCA4, LHPP, TMEM63A, FAM184B, HELZ, ARHGAP1, MEF2A, GALNT1, BCOR, STK38L, CPA3, PTAFR, NEK9, ZNF551, UNC119, GK5, CPNE2, FABP3, ASB1, PLPP5, CEACAM1, SGSM3, PXYLP1, ITPRID2, CLK2, RDH5, LRRK2, LRRC14, LBH

Column: pcbi.1010761.s009.xlsx-Epi_GEMs-V2206
Genes (46): INKA2, ZNF792, BCL2, SARM1, LAPTM4A, DSP, TMEM229B, MGLL, STXBP5, RNF111, FCHO1, FAM174B, CLOCK, SPIN4, PCDH1, PPIC, ANKAR, CD34, POU2F1, MED1, CNKSR3, CYP4V2, ORMDL3, MATK, POLR3A, OXSR1, SRD5A3, ZNF507, ULK2, ZNF267, TAPBPL, ZNF92, ENPP5, FUOM, DMAC2L, NAA16, SELENOP, GNG11, MTMR6, TBC1D15, KRT4, ABI3BP, ANAPC1, ABCG1, HIPK3, NACA2

Column: pcbi.1010761.s009.xlsx-Epi_GEMs-V2207
Genes (42): PRPF39, ZBTB33, VHL, FHIP1B, PLEKHG3, ZKSCAN8, ANAPC1, PTMA, ZNG1B, RBM12B, ZKSCAN3, MDC1, TRUB1, CAPN12, CWC22, SCYL2, FGD2, C2CD5, MRPL38, SNX10, CMC1, IL11RA, PCOLCE, SLC16A13, ABHD5, PAPPA, MRPL10, ZNF124, CNOT10, RPRD1A, RUNDC1, GALNT1, NCF4, UCHL1, MTF1, LTO1, CSF3R, SRF, TRAPPC14, ACAD8, DSP, UBE4B

Column: pcbi.1010761.s009.xlsx-Epi_GEMs-V2208
Genes (45): RFWD3, TLE3, APOM, TAS2R14, CORO1C, WWC3, ZNF25, BTBD9, N4BP3, RNF220, ZNF75A, EVI5L, PRMT2IP, ZSCAN26, SBNO2, MAP7D3, H2BC15, SPRR2E, DYNLT2, FAM91A1, XYLT1, PPP1R14A, YOD1, MESP1, KLHDC1, EBLN2, SSH1, OGG1, RELL2, PI4KB, WHAMM, TSHZ3, APMAP, INPP4A, TCF4, TBC1D4, CCDC136, AGO4, ZBTB26, NIPBL, FRMD4B, ACAD8, SUZ12, STXBP2, RELCH

Column: pcbi.1010761.s009.xlsx-Epi_GEMs-V2209
Genes (42): PDLIM3, SMPDL3A, FGF7, SLC38A10, RNF103, DYNLT2, PECR, AGPAT3, USP53, PSTPIP2, TSPOAP1, GUCY1A1, MAPK11, NUP153, MCTP2, MAFK, C6orf47, HSD17B7, RAB5B, TUT7, A2M, AP1G2, FBXL3, UBAP1L, ZFR, CHERP, SWT1, SLC6A16, TSC1, NOSTRIN, HBA1, PPP1R21, PBX4, FAM167B, CXXC1, ABCB10, SAMTOR, ZZEF1, NECTIN4, PDE4DIP, AARSD1, ZHX3

Column: pcbi.1010761.s009.xlsx-Epi_GEMs-V2210
Genes (45): ANXA1, FOXK1, MED13, PPP1R3E, AGO2, ZNF557, SLC27A3, NRDE2, ZNF382, C5orf22, PTER, NMB, NQO1, AKAP10, TRPM7, TLR7, VHL, EPB41L3, DOK3, TMLHE, BRD10, ZBTB22, CEPT1, REM2, RNF14, ZNF101, FBXO32, C1R, BRD1, RIC8B, DIP2A, SLC24A4, PLEKHM1, RNF38, METTL3, MYO6, DDX39B, SIMC1, KIAA0586, ZMYND8, DRAXIN, STAU2, KCNK6, GAN, ZDHHC18

Column: pcbi.1010761.s009.xlsx-Epi_GEMs-V2211
Genes (42): BBIP1, APBB3, FHL3, POLI, CNOT8, HYPK, EXOC3, GFOD1, R3HDM2, GTF2IRD2B, TULP4, NPRL2, SERAC1, CES1, STAT5B, TTN, FAM169A, CGRRF1, KIF19, RBM43, CDKAL1, ZNF329, PEX1, PPP6R2, MADD, SLN, SERTAD2, PIEZO1, LAMP3, CHERP, NRG1, DGCR8, ADARB1, RCN3, TRIM5, HENMT1, MAP3K11, NAGA, QTMAN, TFEB, KRT6B, CPD

Column: pcbi.1010761.s009.xlsx-Epi_GEMs-V2212
Genes (45): DAPK2, SLC23A2, USP33, EIF5AL1, MVD, ZNF426, DUSP22, CPD, CLEC12A, TTL, PLCH2, PPM1F, N4BP2, KLHL25, TFR2, NUMA1, USP19, ZNF7, SPTSSB, SUCO, NEO1, GTPBP1, REL, NMT2, NCK2, EAF1, ZBTB4, POLG, LARP4B, KRT18, VPS50, KMT5C, GOLGA8B, SIRPB2, ZFYVE27, SWT1, ASNSD1, SP3, SEC24B, DMXL2, ARAP1, ADM5, GADD45A, SPARCL1, SIRAL2

Column: pcbi.1010761.s009.xlsx-Epi_GEMs-V2213
Genes (44): AGR3, ZNF524, ZNF500, TNNC2, SELENON, AMPD2, C1orf174, ZNF468, TTLL3, C5AR1, RPS27, CAMK2G, NOMO1, ZNF592, NUDT7, ECHDC2, H1-2, DGCR2, ARHGAP24, KRT13, MKI67, PGAP6, POLR2M, IFITM10, HDAC7, HIPK2, LIPE, P2RX5, NR4A3, ZNF669, ADHFE1, SLC30A7, MAML3, SP2, ZNF566, PLAC8, CTBS, CKM, CLK2, TYW1B, CARF, BMP2K, CUL3, UMAD1

Column: pcbi.1010761.s009.xlsx-Epi_GEMs-V2214
Genes (48): SLC2A13, ZNF148, CPEB4, ORMDL3, ATXN1L, RSAD1, RBM14, GNAQ, DAPL1, RASGRP1, IL1A, ARMCX5, BCL2L11, PLXND1, PXYLP1, KAT8, NCDN, PLEKHM1, ZNF282, CLCA2, RELL2, RBM12, CUL3, ZNF227, JUN, STAU2, SENP1, ZNF587, SOS2, TLR1, IL2RA, MDK, USP19, ZNF557, CCL8, PIP4P2, FAM25A, PLAGL2, UMAD1, SPIN2B, TMEM135, KIAA1958, ITPR2, SELENON, CREBZF, UPP1, TASOR2, BLTP3B

Column: pcbi.1010761.s009.xlsx-Epi_GEMs-V2215
Genes (46): KRT15, INPP5F, NPEPL1, TOM1, RCHY1, SCYL3, OAS2, NSUN3, TSHZ2, EGFL7, ZNF585B, POLR2M, SMIM14, PHTF2, H2BC21, SENP1, APOL3, SEMA6A, FKBP15, PGPEP1, MAPK14, DGCR8, NLRP3, HAUS3, D2HGDH, WDR6, FBRS, NOTCH4, TTC38, HEATR3, ZNF526, KLHL21, VPS18, MAN2B2, ZNF420, DYNC1LI2, ABRAXAS1, NEK9, CIC, SPARC, NRF1, ZDHHC17, HGS, FES, TMEM106B, CYB5R5

Column: pcbi.1010761.s009.xlsx-Epi_GEMs-V2216
Genes (45): RANBP6, RPTOR, TMEM65, RDH13, TMEM41B, CNOT8, IKBKE, USF3, BHLHE40, RETN, RALGAPA2, NADK, GPR82, TTC12, ATOSB, ASPN, TMLHE, AKR1C3, CASP10, KLHL28, EXOC3, ZNF25, SETDB1, ZBTB14, ISLR, CEP128, SGMS1, HIPK1, PLBD1, RAPGEF2, SETD4, OXSR1, PTGIS, MTUS1, ZNF267, ATP9B, ZNF561, CLK4, CD34, DCP2, RAB29, IKZF3, NBPF3, TNRC6A, ZNF217

Column: pcbi.1010761.s009.xlsx-Epi_GEMs-V2217
Genes (45): GCNT4, AGK, SOCS1, CALML3, RFTN1, KANSL1L, XRCC4, RGCC, KDM6A, ARHGEF15, PDK4, FMR1, C5AR1, PLK1, MICA, EMB, ARHGEF37, RBBP5, RNF168, FAM76B, USP4, IFIT5, KLRG1, SMAD4, ARHGEF11, MEPCE, PRKACA, CUL2, TRAPPC2, UBN2, YJU2B, ACSL4, AKAP11, GKAP1, BATF3, ZNF770, CRY1, IFI44L, PTPN22, DTX3, ZCWPW1, ZNF394, TMUB2, RAP1GDS1, TFE3

Column: pcbi.1010761.s009.xlsx-Epi_GEMs-V2218
Genes (44): C15orf40, SCAMP4, RNF146, CCL3, BTG2, NCALD, COL3A1, AHCYL2, RAB20, NVL, PDGFRL, SF3A2, JUN, OSTM1, UGCG, CENPT, ME2, HERC2, PHACTR4, FBXO21, ZNF440, AFAP1L2, ENPP4, TTPAL, TMPRSS2, WDR11, ZNF526, PREPL, DOCK10, NFYA, AGER, VPS13A, MCOLN1, ZNF200, ADAP1, TVP23C, INHBA, GKAP1, BROX, LFNG, KLHL25, DYRK1A, PREX1, RPRD1B

Column: pcbi.1010761.s009.xlsx-Epi_GEMs-V2219
Genes (43): FUOM, MADD, ZNF514, ZDHHC6, AKR1B10, CPLX1, RASA4, NUP153, BLTP3B, RFX5, GABBR1, CA13, GPS2, HMBOX1, STYX, MTERF1, WDR48, RELL2, MAL2, STRBP, ARNT, ZBTB25, DGAT2, KSR1, CSTB, APOLD1, ZG16B, SEC16A, TMEM63A, GMEB2, TESC, SLC16A6, CCP110, GPCPD1, KIF21A, SFXN3, GABARAPL1, RNF24, SHLD1, IER2, KIF20B, STX11, RECQL

Column: pcbi.1010761.s009.xlsx-Epi_GEMs-V2220
Genes (47): RIC8B, LRRC37B, MTMR4, WASHC1, ZNF764, PHLDA2, TMPRSS6, NXF1, USP18, CD34, ATF2, JADE2, KRABD5, MEMO1, GPR137B, SAMD10, ACAT1, NUP153, ANXA1, JAKMIP1, INPPL1, STAMBPL1, GRK5, MALT1, KRT6B, RGP1, DOCK9, RC3H1, ZNF431, MTMR11, RALGDS, LRIG1, SLC7A6OS, JMJD6, CDC14A, NCKAP5L, PLXNA3, GTF2H2, PXDN, TMEM192, MFSD8, OGT, HENMT1, DYRK1B, SERPINB7, SWT1, PHC1

Column: pcbi.1010761.s009.xlsx-Epi_GEMs-V2221
Genes (45): PTN, TBPL1, RNASEK, NGDN, SCAI, ITFG1, ETFDH, SPAG9, PRKCH, LAMB2, RP2, H2AX, ZNF841, HEXD, ZFYVE27, POLR3A, SLF2, CREB1, CEP250, TMEM170A, CREBZF, ABAT, USP7, C1orf21, FAM24B, KSR1, AASDH, MAD2L1, ZNF688, TFRC, PAXBP1, GPALPP1, ZNF426, FBLN1, MFHAS1, DGCR8, FHIP2B, ZFYVE26, DLL4, TADA2B, CLEC2D, ADAM12, KDM5C, ZNF747, MAN2B1

Column: pcbi.1010761.s009.xlsx-Epi_GEMs-V2222
Genes (49): IL1RAP, UNKL, S100PBP, TMEM88, GAS1, TOB1, MKI67, KRIT1, CLASP2, ZNF211, TSHZ1, EIF5A2, CCNA2, MAFK, SPON1, CNOT11, CCDC146, ARMC5, LRRC37A2, HMG20A, SULF1, PCDH9, VPS13D, RBM33, ZNF738, DKK3, MTFP1, DOP1A, SCN1B, CXXC5, RNASEL, SLC39A9, VPS41, EXOG, HIF1AN, THAP2, NID1, CWC25, PEX26, PELI1, PIGB, ENGASE, AFF1, ANKRD13A, ORC4, RBM48, CYP1B1, ACAD8, CPEB3

Column: pcbi.1010761.s009.xlsx-Epi_GEMs-V2223
Genes (41): PCDH1, PIKFYVE, MYH11, SHROOM1, CD163, MAP3K14, ANKRD36C, EXOC4, RNF135, NABP1, ABCA4, NFATC1, TULP4, CHI3L2, NUP43, WFDC2, ZNF451, ADIRF, KIAA0825, ZMAT1, CASP2, ARHGEF11, HERC4, SSBP2, EXOC8, SLC26A11, DGKQ, CERK, NOL9, SPINT1, DCUN1D1, XPNPEP3, UAP1, LMBRD2, FAM13B, TRIOBP, LYG2, EPHA1, MMAA, ITGA4, MICA

Column: pcbi.1010761.s009.xlsx-Epi_GEMs-V2224
Genes (45): POLG2, POGLUT1, USP51, PWWP2A, PRKCA, FMNL3, LAMB2, ZNF845, ZNF76, STXBP3, ZNF703, MRPL38, NDOR1, NKD2, S100A2, CAPN3, SLC9B1, VPS41, DUSP1, TECPR1, TYMS, PRH1, LENG8, PRDX1, SESTD1, TBP, KCTD12, ZNF12, PIK3C3, IGF2, EPCAM, MX2, SEMA6A, LRCOL1, HK3, NPHP3, ZNF562, TP53INP1, ZYG11B, SHROOM1, PRRT2, STAM2, LEMD3, TOP2A, DENND1C

Column: pcbi.1010761.s009.xlsx-Epi_GEMs-V2225
Genes (43): U2AF1, TDRD9, HACE1, RC3H1, FBF1, SYNE3, TMEM144, H4C8, GBP1, KRT1, REXO1, CEP85L, EPS8L1, RAB3GAP2, KLF16, C3orf62, TRAPPC2, ASAH1, ZNF641, ST3GAL1, KANSL2, ZNF703, UBE2G2, VPS50, DGAT2, SCAI, CCL11, HSH2D, POLI, RNF4, TMCC1, KCTD20, APBA2, TTBK2, MCOLN2, PHLDA2, SKI, ZFP82, TRAPPC14, LY96, UBLCP1, CASD1, PPP1R9B

Column: pcbi.1010761.s009.xlsx-Epi_GEMs-V2226
Genes (44): ZNF557, SMYD4, FICD, RERE, CCND1, D2HGDH, HACE1, ZNF302, ANO6, POMT1, PRRT2, PLK1, LACTB, CHKB, ABCB7, INHBA, AKAP8, CAV1, CTSV, OPA1, ZNF506, BCAS4, ADGRG5, ABCC1, ZNF502, RIGI, FUOM, DOP1B, RAD51D, SDC2, ZNF813, STC1, RALGDS, FBF1, DHRS3, ITPRID2, SF3B3, FHIP2A, CADM1, C12orf75, RRP12, STXBP2, TOP3B, VHL

Column: pcbi.1010761.s009.xlsx-Epi_GEMs-V2227
Genes (48): CACNA2D3, CLN3, PATL2, CD24, STAG1, PILRA, RABL2B, PTGS2, ZEB1, RGS5, LYRM7, EPM2AIP1, GIMAP8, UBQLN2, CMTR2, PABPC1L, UNC119, RHOB, MKNK1, EP300, AKAP11, SRBD1, ZSWIM6, ZNF319, SC5D, C20orf204, USP33, ACAT1, KIF21B, CAV2, PCED1A, MMGT1, WDR73, SMAD4, ARMCX5, CSTF2T, ZNF816, MILR1, USP20, RABGAP1, C21orf91, OAS1, ATP11A, ST8SIA4, MRE11, MMP2, BLVRB, SNX30

Column: pcbi.1010761.s009.xlsx-Epi_GEMs-V2228
Genes (46): FCF1, GALNT1, HNMT, MAU2, BICD1, ZNF862, VWA5A, KANSL2, TUT1, HENMT1, VPS13B, ZNF800, YY2, C5orf63, NEDD1, ZNF414, XAB2, MED1, NBPF19, SLCO2B1, CEP135, WRN, TRANK1, LPIN2, D2HGDH, AMDHD2, OTULINL, HIVEP2, CREM, SLC9A8, H3-5, JUN, F3, ZNF518B, AGA, MICAL3, PLOD2, ERCC6, DPP4, MTMR4, PPP6R3, PCIF1, ZNF707, HCAR2, ZNF587, ARFGEF1

Column: pcbi.1010761.s009.xlsx-Epi_GEMs-V2229
Genes (43): LRRC27, TCN2, SERF1A, STEAP1, IFRD1, ATP10A, CCDC191, POFUT2, TSPAN2, MON2, MED13, PDPK1, ZNF527, OTULIN, TC2N, DBF4, PALMD, KBTBD2, ARL8A, CYP24A1, ANKRD42, KBTBD11, SLC9B1, ZNF44, MEX3C, CEP295, INTS8, DHRS3, SESTD1, PHF3, ALDH1A1, METTL17, LYL1, ZMYM3, SFR1, ZNF335, XRRA1, TRAFD1, ZCCHC3, TMEM168, SYK, TRMT13, ZNF395

Column: pcbi.1010761.s009.xlsx-Epi_GEMs-V2230
Genes (41): FGD3, HPS3, CENPT, CEP250, ATXN1, CREB5, SOD2, ZBTB4, NAP1L2, NEMP2, MAML3, FEM1C, ANO6, ANPEP, PCYT2, MEMO1, DIP2A, UBR1, SWT1, PLBD1, SIPA1L1, ERMP1, GK5, PASK, FBXL17, HSPA2, COG1, PDS5A, FXYD3, TMEM131L, USP38, P2RY13, FXYD6, SUSD1, EMP2, OXSR1, PBX2, TLNRD1, THADA, PRR5, PLEKHB1

Column: pcbi.1010761.s009.xlsx-Epi_GEMs-V2231
Genes (46): CYP27A1, FAM193B, GNB4, ZNF571, TGFBI, N4BP3, TNFSF14, UBXN2B, CDK6, POGZ, SAMD9, ATP13A2, DLC1, MRTFB, NFE2L3, SPNS3, RHEX, YPEL1, ITPRIP, VAMP4, VPS13D, PLAG1, WAPL, ATF7IP, GPR171, RREB1, PLAT, IKZF3, RPP21, NAP1L5, GOLGA8A, LRRC7, SNIP1, PALM, KLHL9, FPR1, ZNF577, SLC30A4, RANBP10, POLR3A, AASDH, P2RY11, FIZ1, VRK3, HGF, DUOX1

Column: pcbi.1010761.s009.xlsx-Epi_GEMs-V2232
Genes (47): ARNT, ADAM19, ASB7, CSGALNACT1, PEX6, AUTS2, DMXL1, IKBKB, CLEC2D, TUBA1C, MDM4, CNTRL, TBC1D2B, PRCP, CD163, RNF135, ALPK1, MMRN2, CD300LB, ZSWIM9, WDR44, DIPK2A, MTM1, ESCO1, WDFY2, BRD1, PCED1A, RAB29, SLC10A7, MAP3K12, RB1, CDKN2D, MSC, PNPLA6, COG3, MAPDA, RIF1, KIFC2, ZRANB1, MT1M, ZNF331, POGK, PLXNC1, DHX58, KLF16, C1QA, ADM

Column: pcbi.1010761.s009.xlsx-Epi_GEMs-V2233
Genes (45): ZNF148, INTS3, SIPA1L3, WASHC1, PACS1, ENTPD1, NEMP2, PHF12, TMEM106A, SLITRK4, SNAI3, NDE1, STAB1, ATP11A, AKR1C3, SMIM14, ARHGAP25, ZCCHC8, LETM2, ZNF780A, ADAMTS2, PPM1M, CAMK2G, EDEM3, AKAP10, BTN3A3, HILPDA, AP3M2, HSPA1B, ZNF747, TECPR1, RPS6KA3, CCDC3, RECQL, RBM10, ATE1, THAP5, SETD1A, FEM1C, RABL2A, CLDN15, TMEM260, TMC5, INKA2, RENBP

Column: pcbi.1010761.s009.xlsx-Epi_GEMs-V2234
Genes (46): GIGYF1, POSTN, ZFYVE26, ZC3H4, C5orf22, ZNF770, MLKL, XAB2, R3HDM1, SPG11, RNASE1, GLMN, MICAL2, ID1, SOS1, EXOSC6, RUNDC1, GK, C1S, CRADD, CSRP2, PHF12, SLX1A, CRTC1, GTF2IRD2B, BKGD, ZNF181, NPEPPS, SMARCD3, TBP, RCHY1, CFAP20, NINJ2, AGFG1, LY75, HUS1B, GBA2, ATP7A, ZMAT3, WDR11, BRD1, CSTA, NEXN, MRI1, MAML1, ASGR1

Column: pcbi.1010761.s009.xlsx-Epi_GEMs-V2235
Genes (42): RPS6KA4, ITGA1, ZNRF1, AP3M1, GDPD5, PIK3CB, GMEB1, TNFAIP2, PPP6R3, FXYD1, ZNF107, CDHR3, ATP6V1B2, PCMTD2, PRDX1, PURA, SLC23A2, CNOT10, TOR1AIP2, IER5, MR1, JUP, AKR1C2, USP35, NFIB, CENATAC, CDK13, NR3C1, SF3A2, ARL17A, PLEKHO2, IL6ST, ZNF683, ZNF350, CTTN, NREP, S100A11, GCNT2, RGS14, FGF4, SLC26A11, ARL5B

Column: pcbi.1010761.s009.xlsx-Epi_GEMs-V2236
Genes (44): IGSF8, GLUL, STRN, FAM25A, PRR5L, CCDC7, ATAD2, PDE4D, PCYT2, NFE2L3, TSPYL2, KLHL18, FMR1, STRBP, PIK3CA, ZNF180, TOR4A, RAP2C, ANK3, EAF2, FILIP1, ZBTB33, SDC1, KRTDAP, NINJ2, LAMB2, BCAS3, SSX2IP, FUT8, PRH1, MITF, CDK11A, WDR26, ARHGAP35, ATE1, TMOD2, TNFSF13B, FCF1, GPR146, STRN3, LTC4S, MTERF1, SHPRH, STK39

Column: pcbi.1010761.s009.xlsx-Epi_GEMs-V2237
Genes (44): NSUN3, H1-2, SETD6, METTL3, CDK11B, GIGYF1, BATF3, ABCG1, GEMIN7, NDE1, BATF, NR2C2, TFR2, LTB, ZNF611, PYGL, VPS11, EPB41, CDH11, DOP1B, PLCH2, CCNY, RNF24, FOXP4, AP1G1, H4C16, SYK, UBASH3B, FAM169A, AARSD1, RRAGD, SCRN2, ANKRD52, TAF1C, C18orf32, KANSL1, TMEM170B, PITPNM2, SENP5, UBASH3A, ATP6V0A2, AP4B1, CD19, CFB

Column: pcbi.1010761.s009.xlsx-Epi_GEMs-V2238
Genes (41): GMEB2, RAB3GAP2, TBC1D20, CARD11, EDRF1, IRAK3, SMAD5, IFITM10, ARMC5, LEF1, XRN1, IRAK1, HCAR3, RAD1, TMEM65, DNAJC27, UBE2G2, LPGAT1, RASA4, MAP1LC3A, CCL22, DUSP28, ERMAP, PARP16, MMP3, ZBTB2, WDFY1, TLK1, SMCR8, VCL, LRRC37B, MMP7, RAB29, MTMR3, SNIP1, ANKRD52, ANAPC1, CHD8, FOSB, HUS1B, HES1

Column: pcbi.1010761.s009.xlsx-Epi_GEMs-V2239
Genes (47): DOCK11, NBPF20, NINL, DHX37, AKAP8, MORC3, PRKAB2, VMAC, ZNF169, RNF170, CLDN3, DNASE1, ZDHHC18, RASA2, CDK11B, TRAPPC8, CHRNB1, ELL2, ANK3, ITGAX, MT2A, TIA1, MTMR3, MTERF1, ZDHHC6, ZNF384, MIEF1, FAP, TENT2, ARHGAP24, NBR1, ZNF354B, HPSE, RNF220, E2F5, PFKFB3, FDXACB1, GNG2, KAT8, MYO15B, SLC35E3, DENND4C, KPNA5, LEPR, ARMC5, HIPK2, NSG1

Column: pcbi.1010761.s009.xlsx-Epi_GEMs-V2240
Genes (38): KRT13, SMURF2, ZCCHC7, CYB5R5, ID1, WNT5A, EFR3A, HECTD4, METTL22, KCTD13, ARNT, PLAAT2, KDM4B, ATP11B, SMOC2, DUSP28, XPO1, NR2F1, ZC3H7A, OPA1, COLEC12, DMTF1, CD8B, ALS2, RCOR3, AQP9, CHFR, NCKAP5L, KLF12, FURIN, SNX18, CEP250, ZNF518A, LILRA5, S1PR2, IQCB1, RRM2B, MGRN1

Column: pcbi.1010761.s009.xlsx-Epi_GEMs-V2241
Genes (40): GKAP1, ETFDH, MNT, CPPED1, PIK3CB, IRF2BP2, FAM199X, DBT, YTHDF1, GADD45A, RBM34, FBRS, CHIC1, POM121C, ANKS3, NEK9, NAB1, ATP5MGL, ODAPH, TFEB, USP36, LIMK1, CPAMD8, PDE2A, HSPBAP1, ZNF426, LRP1, SMARCA2, DAPP1, FIG4, SIRPA, C11orf96, AP1G1, CCL21, KRABD5, KHDC4, BCAT1, TTC31, ZNF41, SP2

Column: pcbi.1010761.s009.xlsx-Epi_GEMs-V2242
Genes (45): PPIF, VAV1, PTTG1, RHOJ, FSCN1, ZFP14, TNRC6C, ZFYVE16, PPP1R15B, KCNE1, ARHGAP17, GCNT1, RECQL, ST3GAL5, CDAN1, PRKCH, KDM2A, GOLGA8B, RELL2, HAUS2, HAMP, CRYZL1, IL6ST, ELF3, XPC, APOL3, RPRD2, TCP11L2, TRAPPC14, VPS39, ASB7, PRR4, BTN2A1, MICB, EIF3C, COP1, FBXO46, ZNF136, RAD51D, USP51, ANO9, NOMO1, ZNF236, APH1B, REL

Column: pcbi.1010761.s009.xlsx-Epi_GEMs-V2243
Genes (46): CDK17, STXBP4, HCFC2, SHTN1, CADM1, FXYD2, SYNM, HP, ZFP62, MMP14, LY6G5C, ETFBKMT, TNRC6A, LEPR, LY6K, SEC24D, DMGDH, CGAS, MRPS31, MPZL3, ZNF628, CLK2, COG1, ZC3H4, EML3, LRRC75A, TMEM164, ZNRF2, TOR4A, TRIB2, SMCHD1, MSRB1, ORMDL3, TYMP, XPO1, SENP6, RHOBTB3, CDH23, TAF13, RETREG3, TARS3, MRTFB, PHF6, PLBD1, HEY1, PARP16

Column: pcbi.1010761.s009.xlsx-Epi_GEMs-V2244
Genes (43): MCM9, RND3, CMTR2, BLNK, PCNX4, TFDP2, AP4S1, SLC71A2, MFGE8, ATF3, SGPP1, HACE1, FBXO46, USP35, SKIC3, SFRP2, DOCK5, CIART, CARNMT1, CXCL16, ZNF76, FAM219B, SGF29, ARIH1, GAPDH, ADARB1, GSN, PSAP, RP2, KCNK6, DST, ZNF273, HINFP, TNNC2, KIN, CHUK, MAN2C1, FUT4, PBXIP1, SP3, ERGIC1, COQ7, CSF2RB

Column: pcbi.1010761.s009.xlsx-Epi_GEMs-V2245
Genes (47): APOBEC3C, H3-5, ZMYM5, DUSP28, KCNK6, CDK5R1, ARAP1, SOS1, CD160, LTN1, ZDHHC1, MTMR11, RGS2, GGT5, LY9, CATSPER1, NSUN6, SLC18B1, IQCB1, AP5Z1, IFRD1, KRT7, NFAM1, KDM6A, CKM, DAGLB, TNRC18, DTX3L, ZFP62, PLXNC1, AP1G2, FCSK, UVSSA, MEOX1, MMP2, ZNF775, WDR76, SH2D2A, TYW1B, ZSWIM6, SNIP1, H2BC21, XRN1, CCDC191, VRK3, ARHGEF11, VPS50

Column: pcbi.1010761.s009.xlsx-Epi_GEMs-V2246
Genes (41): CXCL11, LILRA1, TMEM192, TPCN2, ZNF180, PTPRE, CAPS, BTBD9, DIP2B, KMT5B, B3GAT2, FANCB, PPM1F, CCDC97, ATG13, PHLDA1, RLF, PKN2, C6orf47, ENPP5, LAMB3, MAP7D3, RHBDF2, SNAPC1, IGFLR1, NCBP3, ABCD1, RNF220, ACP5, ZNF646, LMBR1L, ZNF318, ZNF44, APMAP, SNX29, PRKCD, BMAL1, TRIB1, SARDH, CD24, ASXL1

Column: pcbi.1010761.s009.xlsx-Epi_GEMs-V2247
Genes (42): SGPP1, NATD1, TAOK2, KLHL3, FCMR, CPSF7, FKRP, ZNF512, DNAJC10, COX4I2, TBX1, RPS6KA4, CLASP2, MCOLN2, POMC, ZNF570, MBOAT1, IGFBP4, PLEKHO2, SDE2, TRMT10B, ZNF587B, CUX1, RPS3, PPP1R35, KBTBD3, PNP, GARIN2, DLEU7, ZNF451, RHBDD1, GCNT4, MSL2, PDE4D, BCDIN3D, BRSK1, EIF5A2, CTC1, DICER1, PTGS2, SCRN2, EFHC1

Column: pcbi.1010761.s009.xlsx-Epi_GEMs-V2248
Genes (43): ZNF141, PTCD3, ALDH3A1, ADAMTS1, KLF4, CEP350, MTMR11, NRAS, SP4, ROBO4, SLC35E3, ARRDC2, LRRC58, KLHL12, DIDO1, KDM5C, NEIL2, ANKDD1A, ZNF414, PAXIP1, ANKRD36, RXRA, TMEM135, HIPK2, ALPK1, KDM7A, BTG2, GPALPP1, SLC2A4RG, STK32C, VNN1, EED, DMTF1, BOLA2B, TFPI, IFITM10, KLHDC4, STAM, APBB1, AKAP8, OPA1, ASRGL1, RIPOR2

Column: pcbi.1010761.s009.xlsx-Epi_GEMs-V2249
Genes (42): CCNYL1, C2CD5, UGCG, CCNY, TULP4, SLC43A2, RAB11FIP2, TYW1B, GADD45B, IPMK, ACP3, RLN2, BLM, HACD1, PHKG2, ZNF420, FCHSD1, BRPF3, RASSF7, HS3ST1, RAPGEF3, SBF2, GAN, CPNE2, GDAP2, PPM1M, PRAM1, CHSY1, LIMS2, SOS1, ABCA4, MTMR12, IL11RA, PNPLA2, ZBTB26, KPNA6, JAML, SLC36A4, SF3A1, ZNF544, C17orf67, NAA25

Column: pcbi.1010761.s009.xlsx-Epi_GEMs-V2250
Genes (45): SOD2, ACKR4, RNF43, TNFRSF13B, RPS6KB1, ERMAP, ST3GAL6, FBXW4, NUP210, TBX1, VIRMA, ZYG11B, GALK2, HARBI1, SUPT3H, ZNF587B, ACP3, APOL2, ZNF234, ZNF362, PITPNM1, THAP1, RNF141, PTCD3, C11orf71, SOCS3, PIGN, PRSS8, WBP1, RMDN2, MAP2K4, ATG7, VAMP4, PPFIA1, LPIN2, AGR2, ARHGAP11B, PPM1D, LEMD3, AJM1, PABPC3, TOPORS, SBF1, FAM76A, PDE4DIP

Column: pcbi.1010761.s009.xlsx-Epi_GEMs-V2251
Genes (46): LDLRAD4, ARL14EP, ZIK1, CYP4V2, KAT2B, ETV3, SPATA33, ENG, SLC35A1, CCNYL1, STAP1, TMPRSS6, BACH1, AP2B1, PITX1, AP3M1, IRF9, SUSD1, QPCT, ARRDC4, PRPF18, ZBTB11, DUSP5, IL1RN, ACLY, AP1M1, SERPINB2, LAMB1, MFHAS1, H1-0, SNAPC4, CXXC1, SGSM1, METTL8, KDM3B, KYAT1, KLHL9, SEL1L, ATP2B1, USP53, COG5, KMT5B, HSPB1, KIAA1958, ZNF514, HSPBAP1

Column: pcbi.1010761.s009.xlsx-Epi_GEMs-V2252
Genes (45): PPIL2, ITGA6, PDGFA, CD96, WDFY1, GCNT2, PRKCH, INPPL1, TUBA1A, INTS4, AFF1, BBC3, G2E3, CNOT9, TMEM120B, ZBTB20, ITFG1, LTN1, NAIF1, NR3C1, IL17RB, NUP210, DIS3, SPATA2L, ZFYVE28, TGFA, ITPRIPL1, ASB1, USP9Y, BAZ2B, DENND4C, ITCH, SYNE1, ZNF182, FAM13B, PGGHG, S1PR5, LETMD1, ZNF267, MR1, MAN2B2, ARL17A, FBRS, CD101, FAM43A

Column: pcbi.1010761.s009.xlsx-Epi_GEMs-V2253
Genes (46): MTERF1, SESN1, YJEFN3, ARHGAP19, EIF4E3, DUSP16, ELK3, MDM2, AMN1, DOT1L, HELQ, NEIL1, TMEM191C, EXTL3, ZNF606, ATG16L1, DNAJB1, ZNF254, RNF157, FBXL20, ZNF333, PARP4, COG5, TDRD7, HS3ST3B1, GPANK1, PDS5B, BTBD9, PCMTD2, PTHLH, CD24, NUP43, SAMD1, FABP4, TENT4B, MAGEH1, C2orf76, GPCPD1, ATE1, TAS2R14, NUDCD3, BLTP2, PAFAH2, ELMO2, VPS13D, RENBP

Column: pcbi.1010761.s009.xlsx-Epi_GEMs-V2254
Genes (42): ECM1, CHKB, GAPT, C1orf54, EPS15L1, TAB2, TLNRD1, IVNS1ABP, ZDHHC18, ZNF571, AASDH, ANGEL2, DCUN1D1, ZZEF1, MAPK11, AGAP6, RAP1GDS1, XPO6, KCNE1, SEL1L, HINFP, ITPRIP, PAQR8, PKN2, SPINT2, NFKBID, PUM2, FAM76B, LDLR, ZNF587, WDFY1, PATJ, MTF1, FOXN2, PADI2, TMCC1, GPD1L, PAK1, VCL, TRPS1, ARMCX5, FCRLB
